Paper: PMC7732413
Gene lists read by software from the paper's tables and supplementary files (Rummagene). Names were converted to human gene symbols, whatever the organism studied; row order is not kept.

Column: fped-08-593455.nxml--Gene_name
Caption: helpful to review what is known about the genetic etiologies behind HLH and KD (**Table 2**)  Primary Hemophagocytic Lymphohistiocytosis and Kawasaki Disease-Associated GenesPRF1STX11STXBP2UNC13DAP3B1BIRC4CD27ITKLYSTRAB27ASH2D1AABCC4CD40FCGR2ATLR6ITPKCCASP3ORAI1
Genes (18): FCGR2A AP3B1 CASP3 CD27 XIAP LYST UNC13D STX11 PRF1 ORAI1 RAB27A SH2D1A TLR6 ITPKC STXBP2 ITK CD40 ABCC4
